Paper: PMC6720049
Source: Rummagene, which extracts columns of genes from supplementary tables. Genes are given as human symbols even where the study used another organism, and not in the table's order.

Column: BMRI2019-9528584.nxml--Gene_symbol
Caption: in GSE76293. The top 30 hub genes with the higher degree were listed in **Table 1**  The top 30 hub genes of the PPI network in GSE76293. logFC: log2 fold change between two experimental conditions. adj.P.Val: p value after adjustment for multiple testingGAPDHAKT1RIPK4TOP2AMAPK14MAPK8CXCL8SMARCA4PIK3CBAPPCREB1JAK2CD44HDAC4PTGS2H2AFVMMP9BCL2L1SKP2POLR2INDE1ITGAMSNU13CSF1RHIST1H2BKMIB2CDKN3UBE2D4NDC80
Genes (29): AKT1 APP BCL2L1 CD44 CDKN3 CREB1 CSF1R CXCL8 GAPDH H2AZ2 H2BC12 HDAC4 ITGAM JAK2 MAPK14 MAPK8 MIB2 MMP9 NDC80 NDE1 PIK3CB POLR2I PTGS2 RIPK4 SKP2 SMARCA4 SNU13 TOP2A UBE2D4
